Paper: PMC3317010
Source: Rummagene, which extracts columns of genes from supplementary tables. Genes are given as human symbols even where the study used another organism, and not in the table's order.

Column: PPAR2012-641087.nxml--Target
Caption: in this paper have been obtained from various experimental models and conditions (see Tables **1**)  Experimental data for PPARγ-modulated genes during oxidative stressBcl-2CatalaseCD36COX-2eNOSGPx3HO-1iNOSMnSODUCP2
Genes (6): BCL2 CD36 HMOX1 NOS3 PTGS2 UCP2
